Paper: PMC6300978
Source: Rummagene, which extracts columns of genes from supplementary tables. Genes are given as human symbols even where the study used another organism, and not in the table's order.

Column: v1.xml-Table_1-Isoforms
Genes (7): UGT1A1, UGT1A10, UGT1A3, UGT1A8, UGT1A9, UGT2B15, UGT2B7
